Source: Rummagene, which extracts columns of genes from supplementary tables. Genes are given as human symbols even where the study used another organism, and not in the table's order.

Genes (5): CADM3 CYP2B6 MIPOL1 NKX2-8 ZFP82
Column: 41598_2024_Article_64162.nxml-Table_3-Gene

Genes (50): ADAMTSL1 ADCY7 ADGRD1 CACNA1A CACNG5 CADM3 CHIT1 CLDN5 CNTNAP2 CPA5 CYP2B6 ESPNL FAM78B FEZF1 FMO4 GABRG2 GCNT4 HTR2C IGSF9B KCNN1 KPLCE KPRP LMAN1L MIPOL1 MUC13 MYO3B NECTIN3 NKX2-8 NOS1 NRP2 NUSAP1 PAPPA PCDHB8 PHF24 PKD1L2 PLA2G2A PLA2G3 PLD5 PNMA8A PRR9 PSG5 SCN4B SERPINA11 SLC16A6 TNNT2 TREML1 TSKS ZBTB16 ZFP82 ZNF623
Column: 41598_2024_Article_64162.nxml-Table_5-GeneName

Paper: PMC11178892
